Paper: PMC2824832
Source: Rummagene, which extracts columns of genes from supplementary tables. Genes are given as human symbols even where the study used another organism, and not in the table's order.

Column: pone.0009317.s015.xls-Assays-Unnamed_1
Caption: 14 tumors, and two Coriell Institute for Medical Research (Camden, NJ) gDNA controls (see **Table S7**)  Copy number assay details.(0.02 MB XLS)  Click here for additional data file
Genes (16): CAAP1, CCND1, CD2AP, CDKN2B, CPT1A, CTTN, HMGA2, KRTAP5-7, LMOD3, PPFIA1, PTPRG, RNF7, SHANK2, TNFRSF21, WIF1, ZNF217

Column: pone.0009317.s011.xls-Sheet1-300_most_down-regulated
Caption: the development of OSCC, we took a rank-order approach (Methods and Tables S1 and **Tables S3**)  The three hundred most up-regulated and down-regulated genes in a comparison of tumor to normal tissue across the three patients.(0.04 MB XLS)  Click here for additional data file
Genes (294): ABCA10, ABCA6, ABCA8, ABCA9, ABCC9, ABI3BP, ACKR1, ACTA1, ACTC1, ACTN2, ADAMTSL1, ADGRD1, ADGRL4, ADPRHL1, AGBL1, AIF1L, AKAP6, ALOX12, ALPK3, AMOT, ANK1, ANK2, ANKRD1, ANKRD23, ANXA9, AOC3, AOX1, APLNR, APOD, ARPP21, ASB5, ATP1A2, ATP2A1, BEST3, BIN1, C10orf71, C3, CA3, CACNA1S, CACNA2D1, CACNB4, CACNG1, CAND2, CAPN6, CARNS1, CASQ1, CASQ2, CAVIN2, CAVIN4, CCDC141, CCDC80, CD302, CDH5, CEACAM1, CEACAM7, CFB, CFH, CGNL1, CHGB, CHL1, CHRNA1, CILP, CKMT2, CLCN4, CLDN5, CLIC5, CMYA5, COL14A1, COL19A1, COL4A4, COMP, CRAT, CRCT1, CRNN, CSRP3, CTTNBP2, CXCL12, CYP1B1, CYP3A5, CYP4B1, CYSLTR1, DCLK1, DDIT4L, DDN, DES, DLG2, DMD, DPT, DUSP26, DYNAP, EDNRB, EEF1A2, EGF, EMP1, ENO3, ENPP2, ENTREP1, EPDR1, EYA2, EYA4, FAM107A, FAM13C, FAM3D, FAT4, FHL1, FIBIN, FILIP1, FLG, FLNC, FMO2, FREM2, FUT6, GCOM1, GIMAP1, GIMAP7, GPD1, GPX3, HLF, HNMT, HOPX, HRC, HSPB6, HSPB7, ICA1, IGF1, IGSF10, IL33, IL36A, ISM1, ITGA7, JAM2, JPH2, KLHL30, KLHL31, KLHL40, KLHL41, KPRP, KRT13, KRT2, KRT3, KRT4, KRT76, KRT78, LAMB4, LDB3, LDOC1, LMOD2, LMOD3, LRRK2, LTF, MAL, MAN1C1, MAOB, MAPT, MASP1, MB, MEF2C, MEOX1, MFAP5, MGP, MGST1, MLIP, MMRN1, MUC21, MUSTN1, MYBPC1, MYBPC2, MYBPH, MYF6, MYH1, MYH11, MYH2, MYH7, MYL1, MYL5, MYLK3, MYO18B, MYOG, MYOM1, MYOM2, MYOT, MYOZ3, MYPN, NCAM1, NDNF, NEB, NEXN, NR3C2, NRAP, OTOP3, PADI2, PAX9, PCDH10, PDE4B, PDE4DIP, PDK4, PDLIM3, PEG3, PID1, PKHD1L1, PKIA, PLAGL1, PLIN4, PODN, PRELP, PREX2, PRKAA2, PRLR, PRSS27, PRUNE2, PTGFR, PTGIS, PTN, PYGM, RBM24, RBMS3, RELN, RHCG, RIC3, RNF180, RORC, RPTN, RYR1, S1PR1, SAMD5, SASH1, SCARA5, SCEL, SCN4A, SCNN1B, SELE, SELP, SFRP1, SH3BGRL2, SLC16A7, SLC27A6, SLC2A4, SLC44A3, SLC6A1, SLC7A2, SLN, SMPX, SMTNL2, SMYD1, SNED1, SORBS1, SPARCL1, SPINK5, SPRR2F, SPRR3, SPTB, SRL, SSBP2, STAC3, SYNM, SYNPO2, SYNPO2L, SYPL2, SYTL4, TACR1, TBX15, TCAP, TGFBR3, TGM3, TGM5, THBS4, THSD7A, TLCD4, TLL1, TMEM182, TMOD1, TMOD4, TMPRSS11B, TMPRSS2, TMT1A, TNNC1, TNNI1, TNNI2, TNNT1, TNNT3, TNXB, TRDN, TRIM54, TRIM6, TRMT9B, TTN, TXLNB, UNC45B, WIF1, XIRP1, XIRP2, ZBTB16, ZFHX4, ZNF365

Column: pone.0009317.s011.xls-Sheet1-300_most_up-regulated
Genes (281): ABCA12, ACOT7, ACP5, ACSS1, ADAM12, ADAM8, ADAMTS14, ADAP1, ADGRG1, ADISSP, ADORA2B, AFAP1L2, AGRN, AHNAK2, AKR1B10, AKR1C1, AKR1C3, ANO1, APMAP, ARAP3, ARHGAP8, ARHGEF16, ARSJ, ATP12A, ATP13A2, ATP1B3, AURKB, B4GALNT1, B4GALNT3, BAIAP2L2, BCAM, BID, BOK, BPGM, CA2, CALML5, CASK, CBARP, CBS, CBX6, CCL22, CCNE1, CD2AP, CDCA3, CEBPB, CELSR1, CELSR3, CENPM, CEP55, CEP72, CFAP251, CGAS, CHPF, CHST2, CHTF18, CKB, CLCN2, CLDN1, CLMB, COL10A1, COL11A1, COL4A5, COL4A6, COL7A1, CRACR2A, CRMP1, CSPG4, CTHRC1, CTSV, CXCL8, CYB5R2, CYP27B1, CYP4F11, DARS2, DCBLD1, DDIT4, DDX28, DNAJC2, DNMT3B, DSG2, DTYMK, DUSP10, E2F7, ECE2, EDIL3, EFNB1, ENO2, EPB41L4B, EPHB2, EPHB4, ETV4, FADS1, FANCE, FAT1, FBXL8, FBXO2, FBXO27, FBXO41, FHDC1, FOXC1, FOXE1, FOXM1, FSCN1, FST, G6PD, GABRE, GALNT6, GCLC, GOLGA7B, GPC1, GPNMB, GPRIN1, GSDMA, GSDME, HAP1, HAS3, HMGA2, HOXD10, HSD17B1, HSD17B2, HSPA12A, IGF2BP2, IL4I1, IMPDH1, INHBA, INHBB, IRX2, IRX3, IRX4, ITGA6, ITGAX, ITGB4, ITGB8, ITPRID2, KCNK1, KCNK10, KCNK7, KCTD11, KDELR3, KIF26A, KIF26B, KLF7, KLK9, KLRG2, KRT10, KRT75, LAMA3, LAMC2, LAPTM4B, LRFN4, LRWD1, MAGEF1, MET, MMP1, MMP10, MMP11, MMP12, MMP15, MMP3, MPHOSPH6, MRPL13, MTBP, MTSS1, NDRG4, NDUFAF6, NECAB3, NEIL3, NETO2, NKD2, OASL, ODC1, PAQR4, PARD6B, PC, PDE7A, PHLDA2, PIMREG, PKMYT1, PLAG1, PLAU, PLAUR, PLEK2, PLK1, PLOD3, PLPP2, PLXNA1, PMEPA1, POSTN, POU3F1, PPP1R14C, PSMG3, PTHLH, PTK7, PTPRZ1, PYCARD, PYCR3, PYGB, RANBP1, RBP1, RGS20, RNF152, RTN4R, RTN4RL1, S100A7A, SACK1A, SAPCD2, SCD5, SCN8A, SCN9A, SCPEP1, SDC4, SDF2L1, SEC14L2, SEMA3C, SERINC2, SERPINB7, SERPINE1, SHANK2, SHISAL1, SLC11A1, SLC16A1, SLC16A3, SLC17A9, SLC28A3, SLC2A1, SLC2A6, SLC2A9, SLC33A2, SLC35A2, SLC35E4, SLC38A5, SLC3A2, SLC4A3, SLC52A2, SLC6A2, SLC7A11, SLC7A5, SLC7A8, SMOX, SOCS1, SOX15, SOX21, SPNS1, SPP1, SQLE, ST6GALNAC2, STEAP3, TBC1D24, TBC1D31, TENM2, TFCP2L1, TFRC, TIGD5, TM4SF19, TMEM132A, TMEM208, TMEM45A, TMEM63C, TNFRSF12A, TNFRSF18, TNK1, TNS4, TOP1MT, TP73, TPBG, TREM2, TRIB3, TRPV3, TSPAN13, TTPAL, TTYH3, TUBB3, UBE2C, VEGFA, WFDC5, WNT10A, WNT7B, WNT9A, YDJC, ZNF469, ZNF707

Column: pone.0009317.s012.xls-1_patients-Unnamed_0
Caption: from 121, 134, and 209 unique genes in patients 8, 33, and 51, respectively (**Table S4**)  Genes that are allelically imbalanced in tumor versus normal comparisons of at least one patient.(0.05 MB XLS)  Click here for additional data file
Genes (382): A2M, A2ML1, ACADVL, ACAP3, ACOX3, ACTA1, ACTG1, ADI1, AEBP1, AHNAK, AHNAK2, AHSA1, AKAP9, ALDH3A1, ALKBH5, AMFR, AMPD3, ANGPTL2, ANXA1, AOPEP, APMAP, ARCN1, ARHGAP27, ATP11B, ATP2A2, ATP6V0E1, BGN, BICD2, BIN1, BIN3, BLMH, BLTP2, BMPR2, BRWD1, BSG, BTG1, C3, CALM3, CALML5, CALR, CANX, CAP1, CAST, CCND1, CD27, CD44, CD58, CD68, CD81, CDK6, CDSN, CHMP1B, CLCA2, CLDN12, CMYA5, CNN2, CNOT12, CNTROB, COL15A1, COL17A1, COL1A1, COL1A2, COL3A1, COL4A1, COL5A2, COL6A1, COL6A3, COL7A1, COPA, CPNE3, CRIP1, CTDSP1, CTNNA1, CTNND1, CTSB, CTTN, CXCL14, CYBRD1, DAG1, DCAF8, DCTN5, DDB1, DDIT4, DDR1, DDX17, DDX42, DHX29, DIAPH1, DIP2B, DMKN, DSC3, DSG1, DSG2, DSG3, DSP, DST, DVL1, EEF1B2, EEF1D, EGFR, EIF2S3, EIF4G1, EIF4G2, ELAC2, ELL2, EMP1, EPN2, ETS2, EXT1, EYA4, F11R, FAM168B, FAT2, FBN1, FGFR3, FHL1, FLNB, FLNC, FLOT2, FOSB, FOSL2, FZD6, G0S2, GALNT2, GAPDH, GBP6, GCN1, GJB2, GJB3, GM2A, GNB4, GNG12, GOLGA3, GPC1, GPNMB, GRHL3, GSN, GTSE1, H1-5, H2AC6, H3-3B, HDAC4, HEXB, HIF1A, HLA-A, HLA-B, HLA-C, HLA-DRA, HMGCR, HNRNPA2B1, HNRNPH1, HSPG2, HTT, HUWE1, IFFO2, IGF2, IGFBP4, IL1RN, IL32, IL36RN, IMPA2, INS-IGF2, INTS8, IPO5, IRAK1, IRF6, ITCH, ITGA2, ITGA6, ITGB4, JAG1, KAT6A, KCTD11, KDM2A, KHDC4, KIF13A, KRT1, KRT10, KRT13, KRT14, KRT5, KRT6A, LAD1, LAMA5, LAMB3, LAMTOR4, LAPTM4B, LEPR, LEPROT, LMNA, LPIN1, LRP1, LSS, LTBP1, LTBP2, LY6E, LYZ, MACF1, MAFB, MAP4, MBNL1, MBP, MCC, MFN2, MICAL3, MIDN, MMP10, MMP2, MTG1, MUC21, MYBPC1, MYC, MYCBP2, N4BP2L2, NAPRT, NBEAL2, NCKAP1, NCS1, NDRG1, NDST1, NEB, NFE2L1, NFE2L2, NIBAN2, NOTCH3, NPEPPS, NR4A1, NXF1, NXN, OBSCN, ORAI2, P4HB, PAN3, PANX1, PCBP3, PDE3A, PDE4DIP, PERP, PHC2, PHKB, PID1, PIM1, PIP4K2B, PITX1, PJA2, PKD1, PKP1, PKP3, PLAU, PLEC, PLXND1, PMF1, PNKD, POLR2A, POLR3D, PPIF, PPP4R1, PREX1, PRKCSH, PRKDC, PRMT2, PRRC2A, PRRC2B, PSAP, PSMF1, PSORS1C1, PSPC1, PTTG1IP, RAB31, RABGGTB, RALGPS1, RAPGEFL1, RBM47, RBSN, RHCG, RHOA, RNF213, RPL13A, RPL27A, RRAD, RRBP1, RSL24D1, RTN4, RUNX1, S100A2, SACK1H, SBF1, SBSN, SCAMP1, SCP2, SDC1, SEC61A1, SERPINB13, SERPINB2, SERPINB5, SERPINB6, SERTAD3, SFPQ, SGPL1, SGSM3, SH3PXD2A, SHISA5, SKP1, SLC1A4, SLC35F6, SLC38A2, SLC39A14, SLC5A10, SLC7A5, SLCO5A1, SMPX, SOD2, SPARC, SPINT2, SQSTM1, SRRM2, SSU72, STAT3, STAT6, SVIL, SYNPO2, TACC1, TACSTD2, TASOR, TAX1BP1, TBCC, TCAP, TENM4, TGFBI, TGM3, THBS2, TIMM10B, TIMM13, TKT, TLN1, TM4SF1, TMBIM1, TMEM107, TMEM168, TMEM43, TMEM70, TMPRSS11B, TNFRSF21, TNNT3, TOM1L2, TP63, TPD52L2, TRAK1, TRIM29, TRPS1, TSKU, TSPAN17, TTN, TTYH3, TUBB, TUBGCP6, TXNIP, UBAP2, UBE2D2, UBE2G2, UNC45B, USP19, USP22, USP9X, UTRN, VCAN, VEGFA, VPS8, VSTM4, VWF, WASHC2A, XPO7, XTBD1, YEATS2, YWHAZ, ZBTB4, ZFAND5, ZFP36L1, ZFP91, ZGPAT, ZNF185, ZNF740
